Gene lists read by software from the paper's tables and supplementary files (Rummagene). Names were converted to human gene symbols, whatever the organism studied; row order is not kept.

Genes (13): LRP1, YIPF1, MEGF8, DDR2, CHIA, CHID1, LSAMP, TMEM132E, TMEM198, ECE1, LIPM, FAT3, IFI30
Column: v1.xml-Table_2-Human_Ortholog

Paper: PMC7072036
